Paper: PMC12379236
Gene lists read by software from the paper's tables and supplementary files (Rummagene). Names were converted to human gene symbols, whatever the organism studied; row order is not kept.

Column: 41467_2025_63292_MOESM1_ESM.pdf-3-BRCA1
Genes (11): BLM DNA2 EXO1 GAPDH MRE11 POLD3 RAD50 RAD51 RAD52 RPA2 WRN
